Paper: PMC5516867
Gene lists read by software from the paper's tables and supplementary files (Rummagene). Names were converted to human gene symbols, whatever the organism studied; row order is not kept.

Column: npjsba201510-s11.xls-KEGG_pathway_analysis_129_genes-Unnamed_1
Caption: IR, including PPAR signaling,26,27 sphingolipid and ceramide metabolism,28 amino acid metabolism,11 and TCA cycle29 (**Supplementary Data S3**)  Click here for additional data file
Genes (124): RGS5 PCK1 CA5B RETN YBX3 CYP2E1 PTAFR HIPK3 FOS SAA1 LCE2D MPZL2 SERPINA1 CIDEC TPP2 MYBPC1 FAM43B PTGER3 SERINC3 NR3C1 JAK1 TDO2 FABP1 CEBPA ACLY SLC36A2 TUG1 ACTN3 TKT G0S2 APOA2 CTNNB1 NUCB2 DBNDD1 KIAA0930 FASN TNMD SMOC2 BTG2 SLC1A3 GRB14 PSPH ACACA IDE DIP2C ANKHD1-EIF4EBP3 A2ML1 CFD PDE4D HK2 ARG2 ALB IZUMO4 SFXN1 HSPA2 MAOA HEXIM1 TMEM120A UBE3A DNAJB4 LHPP ABCB7 SCD RNF14 ZFAND5 MAST2 ZG16 ANKRA2 BSCL2 LIMS1 MYH6 SLC1A4 TMEM252 PDZD2 AGPAT2 PYGL LGALS12 TSPO ALDH1A2 CA3 TRARG1 PFKFB3 KPNA1 SLC25A1 DPP8 GPAM CACNA2D1 YWHAG ACAA2 SERINC1 PDE3B DNM1L BMPR1B ZFP3 PDLIM5 RPS4Y1 PCMTD1 SND1 KPNA3 TTR NANOS1 EIF4EBP1 PPP3R1 CDO1 CPS1 LAMB2 RRAGD WWP1 CD1D PPP1R3B PRKAR2B CPEB4 BCAS3 PON2 NABP1 DMD ELOVL6 THRSP VSIG10L HERC2 PC ECPAS APOA1 CEP68

Column: npjsba201510-s11.xls-GO_CC_enrichment_129genes-Unnamed_1
Caption: IR, including PPAR signaling,26,27 sphingolipid and ceramide metabolism,28 amino acid metabolism,11 and TCA cycle29 (**Supplementary Data S3**)  Click here for additional data file
Genes (124): CEP68 HEXIM1 ZG16 ANKRA2 HIPK3 FASN PFKFB3 IDE HK2 ACLY PYGL ELOVL6 TRARG1 SERINC1 PON2 LCE2D ARG2 TTR RPS4Y1 PRKAR2B NR3C1 EIF4EBP1 VSIG10L RETN PC SERPINA1 MAOA DNM1L ZFAND5 G0S2 PTGER3 THRSP BSCL2 IZUMO4 MPZL2 CD1D AGPAT2 RNF14 SLC1A4 MAST2 BCAS3 NUCB2 SLC1A3 CDO1 PDE4D TNMD GPAM SMOC2 CIDEC WWP1 ALB TUG1 SLC36A2 DMD ECPAS TPP2 MYH6 HERC2 SLC25A1 CPS1 TDO2 SAA1 TMEM252 MYBPC1 RGS5 SCD KPNA3 PPP3R1 SND1 PCK1 CYP2E1 ZFP3 PDLIM5 TMEM120A SERINC3 BTG2 TSPO CFD NR1D2 LHPP JAK1 PDE3B A2ML1 UBE3A LAMB2 APOA1 YBX3 DBNDD1 TRIM33 ALDH1A2 YWHAG CEBPA NANOS1 DNAJB4 FABP1 LGALS12 PSPH ACAA2 KIAA0930 DIP2C ABCB7 PTAFR CA3 SFXN1 BMPR1B CTNNB1 GRB14 HSPA2 KPNA1 ACACA LIMS1 FAM43B RRAGD APOA2 ACTN3 PCMTD1 PPP1R3B TKT CACNA2D1 CA5B DPP8 PDZD2 CPEB4 ANKHD1-EIF4EBP3

Column: npjsba201510-s11.xls-GO_CC_enrichment_GEM-Unnamed_1
Caption: IR, including PPAR signaling,26,27 sphingolipid and ceramide metabolism,28 amino acid metabolism,11 and TCA cycle29 (**Supplementary Data S3**)  Click here for additional data file
Genes (90): CD1D ZFP3 HEXIM1 TRIM33 MPZL2 RETN CA3 BTG2 PON2 CA5B CYP2E1 LIMS1 A2ML1 TMEM120A HK2 GPAM SND1 VSIG10L GPCPD1 LCE2D PRKAR2B HSPA2 SERINC1 DIP2C ACTN3 JAK1 GRB14 ANKRA2 ACACA SLC1A4 IDE CPS1 ABCB7 SLC1A3 BSCL2 CTNNB1 CACNA2D1 RRAGD APOA1 FASN LAMB2 RNF14 MAOA SMOC2 PFKFB3 MYBPC1 PTGER3 PDE3B CEP68 CFD YWHAG DNAJB4 G0S2 SERINC3 THRSP KIAA0930 IZUMO4 NANOS1 TTR CPEB4 DMD SFXN1 MYH6 MAST2 ZFAND5 DPP8 RGS5 CDO1 EIF4EBP1 TUG1 TKT NUCB2 TDO2 CIDEC PDE4D SCD APOA2 PTAFR PSPH NR3C1 CEBPA TSPO KPNA3 DNM1L TPP2 FABP1 PCK1 PPP1R3B UBE3A SERPINA1

Column: npjsba201510-s11.xls-TF_enrichment_129genes-Unnamed_1
Caption: IR, including PPAR signaling,26,27 sphingolipid and ceramide metabolism,28 amino acid metabolism,11 and TCA cycle29 (**Supplementary Data S3**)  Click here for additional data file
Genes (125): KPNA3 ALB BMPR1B MAST2 LGALS12 PDZD2 SLC1A3 PCK1 GRB14 NUCB2 CIDEC ACTN3 LHPP EIF4EBP1 ZG16 ACLY CPEB4 TUG1 PSPH VSIG10L TRARG1 PC APOA1 CDO1 CD1D SCD PON2 DPP8 CEBPA ABCB7 AGPAT2 ELOVL6 HERC2 HIPK3 SFXN1 IDE TMEM252 TRIM33 A2ML1 LCE2D SND1 WWP1 RPS4Y1 PTAFR CPS1 DNAJB4 SAA1 SMOC2 HEXIM1 CYP2E1 LIMS1 PFKFB3 TMEM120A NR1D2 CA5B RNF14 TNMD PCMTD1 ACAA2 CA3 DBNDD1 ZFAND5 LAMB2 RGS5 TDO2 JAK1 ALDH1A2 NR3C1 RETN ANKHD1-EIF4EBP3 HK2 THRSP ANKRA2 TTR BSCL2 PRKAR2B TPP2 MYBPC1 CACNA2D1 DMD CTNNB1 TBXT PPP1R3B UBE3A PDE3B SERINC1 G0S2 FASN SERINC3 SERPINA1 MPZL2 TKT DIP2C PDLIM5 PPP3R1 SLC36A2 FAM43B PDE4D YWHAG SLC25A1 APOA2 ECPAS HSPA2 BCAS3 FABP1 BTG2 ZFP3 CEP68 NANOS1 RRAGD ARG2 MAOA SLC1A4 PTGER3 GPAM PYGL KPNA1 TSPO MYH6 KIAA0930 IZUMO4 CFD DNM1L ACACA YBX3

Column: npjsba201510-s11.xls-TF_enrichment_GEM-Unnamed_1
Caption: IR, including PPAR signaling,26,27 sphingolipid and ceramide metabolism,28 amino acid metabolism,11 and TCA cycle29 (**Supplementary Data S3**)  Click here for additional data file
Genes (90): HEXIM1 APOA2 EIF4EBP1 NR3C1 KPNA3 PSPH GPCPD1 RRAGD CPS1 RGS5 DIP2C HK2 CEP68 GPAM SND1 TRIM33 ACTN3 DNAJB4 CYP2E1 TKT FABP1 ABCB7 HSPA2 CD1D RETN THRSP A2ML1 CA3 TUG1 LCE2D PRKAR2B CTNNB1 FASN SLC1A3 CA5B CEBPA PPP1R3B SLC1A4 MYH6 CFD KIAA0930 GRB14 PCK1 TTR ACACA SMOC2 BSCL2 TSPO ANKRA2 LAMB2 TDO2 SERPINA1 G0S2 DMD DPP8 LIMS1 CIDEC DNM1L SFXN1 CACNA2D1 MAST2 SCD IZUMO4 BTG2 APOA1 PDE4D PON2 TBXT SERINC3 ZFP3 PFKFB3 YWHAG MPZL2 VSIG10L IDE CPEB4 PDE3B JAK1 NANOS1 SERINC1 ZFAND5 RNF14 TPP2 PTAFR CDO1 TMEM120A NUCB2 PTGER3 MYBPC1 UBE3A

Column: npjsba201510-s9.xls-GEM_genes_6_modules-Unnamed_9
Caption: of 129 differentially expressed genes (43 from (a) and 86 unique genes from (b)) (**Supplementary Data S1**)  Click here for additional data file
Genes (68): TUG1 PTAFR SAA1 DMD PFKFB3 CEP68 DIP2C EIF4EBP1 MPZL2 IZUMO4 CIDEC BCAS3 TRIM33 GPCPD1 LIMS1 PDE4D SCD DNAJB4 LHPP BSCL2 APOA2 NUCB2 MAOA CPS1 CDO1 IDE BLTP3A SERINC3 CFD TRARG1 SLC1A3 PRKAR2B ELOVL6 ANKRA2 SERPINA1 UBE3A TNMD ACACA MYH6 SLC25A1 ALB TTR DPP8 HSPA2 ABCB7 CEBPA CPEB4 ZFAND5 HEXIM1 GPAM TMEM252 LGALS12 SND1 HK2 TKT TPP2 PYGL PDE3B PSPH NR3C1 PPP1R3B YWHAG SERINC1 FASN CYP2E1 CA5B CTNNB1 TSPO
